Gene lists read by software from the paper's tables and supplementary files (Rummagene). Names were converted to human gene symbols, whatever the organism studied; row order is not kept.

Genes (413): AARS1, AARS2, ABCB11, ABCC2, ABCE1, ACAA2, ACAD8, ACADS, ACADVL, ACLY, ACO2, ACP1, ACSL1, ACSL5, ACTB, ACTBL2, ACTC1, ACTN1, ACTN2, ACTN3, ACTN4, ACTR2, ACTR3, AFG3L2, AGL, AGO4, AHCY, AK2, AKR1B10, ALDH1A1, ALDH1L1, ALDH2, ALDH7A1, ALDOB, ALDOC, AMPD2, ANK2, ANP32A, AP1M1, AP2M1, AP3D1, APIP, ARCN1, ARF4, ARF5, ARG1, ARID2, ARL1, ARL3, ARPC2, ATAD3B, ATIC, ATP1A1, ATP1A2, ATP1A4, ATP2A3, ATP4A, ATP5F1A, ATP5F1B, ATP6V1A, ATP6V1B2, AUH, BIRC3, CAB39, CALML5, CALR, CAND1, CANX, CAPN3, CAPZB, CAT, CCDC27, CCT4, CCT5, CCT6B, CCT7, CD109, CDC42, CENPE, CHMP4B, CHP1, CKB, CLTC, CLTCL1, CLUH, CNDP2, CNOT1, COPA, COPB1, COPB2, COPS2, CPEB4, CPT2, CS, CUL3, DCD, DDX39A, DDX3Y, DHDH, DNAJA1, DNM1L, DPYS, DRG1, DRG2, DYNC1H1, EEF2, EFTUD2, EHD1, EIF1AX, EIF2S2, EIF3I, EIF3L, EIF4A2, EIF4A3, EIF5, ENO2, ENO3, EPRS1, ERLIN2, ETF1, ETFA, ETFB, ETFDH, EZR, FABP9, FAH, FAM107B, FBRS, FLOT2, G3BP2, G6PD, GAPDH, GAPDHS, GARS1, GCC2, GLUL, GMPPB, GMPR2, GMPS, GOT1, GPD1, GPD2, GPI, GRK2, GSTZ1, H3-7, H3C15, H4C1, HADHA, HKDC1, HMGB3, HPD, HRNR, HSD17B10, HSP90AA1, HSP90AB1, HSP90B1, HSPA1L, HSPA2, HSPA5, HSPA6, HSPA8, HSPA9, HSPD1, HSPE1, IARS1, IDE, IDH1, IDH2, IMPDH1, ISCU, ISYNA1, ITGB1, JUP, KARS1, KIF5B, KLC1, KRT1, KRT10, KRT14, KRT16, KRT2, KRT5, KRT6B, KRT9, LAMB1, LAMC1, LAP3, LLGL2, LSM2, LSM4, LSM6, MAN2B1, MAPRE1, MAPRE3, MAT2A, MCCC1, MDH1, MDH2, METAP2, MTHFD1, MTHFD1L, MYH10, MYH16, MYH7, MYH7B, MYH8, MYO6, NAA15, NACA, NACA2, NARS1, NCALD, NDUFS1, NDUFS2, NDUFS3, NDUFS8, NDUFV1, NEDD8, NLE1, NNT, NPEPL1, NSF, OAT, OGT, OLA1, OPA1, OPLAH, OSBP, OSBPL8, OSBPL9, PAPSS1, PC, PCCA, PCCB, PCK1, PCSK2, PDIA3, PFAS, PGD, PGK1, PHB1, PHB2, PI4K2A, PIN4, PLEKHF2, PLXDC2, POLR2B, POTEE, PPIA, PPIF, PPIG, PPIH, PPP2R1B, PPP2R2B, PPP3CB, PRDX1, PRDX4, PRPF40B, PRPF8, PRPS2, PSMA5, PSMA6, PSMB2, PSMB5, PSMC1, PSMC2, PSMC3, PSMC4, PSMC5, PSMC6, PSMD1, PSMD14, PSMD2, PSMD6, PSMD7, PSPC1, PTPRF, PYGL, PYGM, RAB14, RAB18, RAB1B, RAB21, RAB2A, RAB5B, RAB5C, RAB6A, RAB7A, RAD23B, RAN, RAP1B, RAPGEF2, RARS1, RASGRP2, RBM8A, RBMXL2, RDX, RHOA, RPL10, RPL10A, RPL11, RPL12, RPL13, RPL23, RPL23A, RPL27A, RPL3, RPL30, RPL35A, RPL4, RPL5, RPL7A, RPL9, RPLP0, RPS11, RPS12, RPS13, RPS14, RPS15, RPS16, RPS18, RPS2, RPS23, RPS3, RPS5, RPS6, RPS8, RPS9, RPSA, RTCB, RUNDC1, RYR3, S100A8, S100A9, SARS1, SDHA, SDHB, SEC61A2, SEPTIN2, SEPTIN9, SERPINB12, SHMT1, SIN3A, SIPA1L1, SKP1, SLC12A5, SLC25A1, SLC25A11, SLC25A3, SLC25A4, SLC25A6, SMC3, SND1, SNRNP200, SNRPD1, SNRPD2, SNRPD3, SNRPE, SNX3, SNX32, SNX6, SPTAN1, SPTB, SRP54, STOM, STT3A, STXBP1, SUCLA2, SUCLG1, SUCLG2, TARS1, TARS3, TBCD, TCP1, TFG, TM9SF3, TNPO1, TPI1, TPTE2, TTN, TUBA1B, TUBA4A, TUBA8, TUBAL3, TUBB3, TUBB4A, TUBB4B, TUBB6, TUBB8, U2AF2, UBA1, UBA5, UBE2L3, UBE2N, UBR4, UFC1, UGGT2, UGP2, UPF1, UROC1, VAT1L, VCL, VCP, VPS26B, VPS29, VPS35, VPS4B, WASHC5, XPO1, YWHAE, YWHAH, ZMPSTE24
Column: pr5c00342_si_003.xlsx-PG16-PG_Genes

Paper: PMC12418487
